Source: Rummagene, which extracts columns of genes from supplementary tables. Genes are given as human symbols even where the study used another organism, and not in the table's order.

Genes (5): CDC45, GAPDH, MDM2, NIPBL, PAICS
Column: 41467_2024_45955_MOESM4_ESM.xlsx-Supplementary_Data_1-Primers_sequences_for_RTqPCR

Paper: PMC10881979
